Paper: PMC9587301
Gene lists read by software from the paper's tables and supplementary files (Rummagene). Names were converted to human gene symbols, whatever the organism studied; row order is not kept.

Column: 41467_2022_33844_MOESM8_ESM.xlsx-Supplementary_Data_5-Unnamed_1
Caption: screened all DEGs, which were rescued by both DNMT3A isoforms, for DMPs within a **5**  Supplementary Data 5
Genes (1476): ZNRF3 OSBPL5 SMURF2 EED OSGIN2 EPS8L3 DAPK3 CYSTM1 ARID1B SLC27A4 CYB5R3 INPPL1 CDC42SE1 DLAT CCR1 GASK1B CPN2 ESAM AKTIP STX1A TAB1 TANK GBP2 MRLN DPF3 NIPAL1 LAD1 USP24 CARNMT1 PROM2 MTLN D2HGDH THSD7B TMX3 ACSL5 RDM1 B3GALT5 ANPEP PTDSS1 MLKL TBC1D2 PLPP2 DCTN3 LARGE2 GAPVD1 MAN2C1 SLC51B TBXAS1 AGBL3 MINDY4 ATOSA KAT8 RPS19BP1 CDKN2AIP MSX2 CCDC68 PRNP CASP9 LLPH ZNRD2 ITGA11 ACSL1 ETV4 RASGRP2 C9orf40 VDAC3 RGCC TNC PLEKHF2 FOXD2 MIB2 GATAD2A ZC3H12A CCDC3 MOSPD3 C21orf91 NAB1 ALS2CL MBTD1 SEC61A2 HDGF HGH1 YBX2 CDHR2 HS3ST3B1 SIK3 E2F5 CHTF8 PLS1 SLC2A9 NCOA1 KAT5 TMEM38B GABRB1 TMEM184A POLR3H CAMK2N1 TUBA1B RNF145 LRRK1 GCNT4 COPG2 EFHD2 BCAR1 BTG1 CCKAR ST6GAL1 HSPA1L LSM1 IBA57 TYW1B CHD2 KAT6A GLRX5 DEPTOR B4GALT3 MTHFD2 SEL1L TRANK1 MCTP2 ZNF669 CDH24 TMEM135 MEGF8 DCBLD1 PHF19 SRC NMRK2 ESPL1 DHX37 ZFYVE9 SMIM3 CHD6 PSMD8 FBXL2 DOCK2 ERCC2 SOX4 GLS2 DGCR2 SLC6A9 IFT25 ZHX3 APOBEC2 VSNL1 MED25 IMPA1 ARHGEF16 TMPRSS4 USP53 SLC60A2 HSD3B1 CLPTM1 ZNFX1 PPP3CC ZBTB46 BIN1 QPCTL PTK2B FYRD1 INPP5B C1orf198 BCL7A MMD LMNA NDUFA10 ADAMTS15 ARAP2 HS1BP3 ANAPC7 TRPV2 CACNG8 TACO1 POLR2L MYLK4 PHB1 GLRX VPS13B COLGALT2 TET1 YWHAB CSGALNACT1 WDR1 ACVR2B NRIP3 GRB2 PPP2R5A MAGI3 IZUMO1R GRHL2 CHCHD7 RWDD3 INTS13 BBC3 SEC61A1 LETM1 RAB20 SLC25A44 RARRES1 STAMBP NSD3 WDR31 NXN CDC20 AP1S3 PHETA2 ATP6V0D1 SUFU SMPD2 DBNDD1 SACS ENOPH1 SLC39A6 EFHC1 GARRE1 TET2 KDELR1 DHX8 AVEN ZNF212 PBX1 HDGFL3 SMURF1 MMP24 REV1 LSM11 TGFBR1 SLC12A3 CHPF RELL1 VOPP1 ZCCHC9 RAB5C AHNAK AP1AR NOP56 PXDC1 FGFR4 ZBTB42 ORM2 MARF1 AP1M1 KCP SERINC3 TOMM22 MRPL12 TSPYL4 EVA1A BAZ2B PURB ECM1 PTP4A3 RAB24 TRMT6 HAUS3 NDUFB3 HAO2 SUSD2 ZNF623 TNFRSF19 BARD1 KANSL1L UNC5CL ACACB MRPS12 ATP6V1A POU2F1 EIF2A SEH1L DCPS TRIM63 MAP2K2 FZD8 H3C10 DACT2 PPP1CC IFITM3 LITAF FA2H HINFP AP2A1 POLK ZNF608 LRRC9 MCF2L NOTCH2 IRF2BP1 TMEM94 ALAD DYNLL1 ZG16B INSR RPRD2 ALOXE3 PHLPP2 SEMA6B FAM32A OPTN ARL6IP6 TXNDC12 ACO1 MRPS11 KLF3 CHD3 RPS3A CAMSAP1 DDO CYP3A5 TTC6 ARB2A CNNM4 NOTCH3 SHMT1 DNAJB9 TRIM47 IL15RA CCDC137 KRABD4 IL1R1 ISOC1 PPP6R3 NDUFB10 TOGARAM1 SLC25A36 PBLD ASH2L DUSP8 CASQ1 LIMS2 FADD CASP3 MTHFD2L SCAI RTP4 ERMAP MALL PMEPA1 PRDM2 LYRM2 DHX58 PSD3 BAAT CIDEC TSPOAP1 PHF2 EMP3 GAA ACADVL PRICKLE2 DLK2 PTGES3 CNDP1 GAS2L1 KSR1 KDM3A SLC19A2 POLN NUCKS1 CRYZ IGF2BP3 APOB SH3RF1 PTPRU ADCY10 AVL9 CDK5RAP2 GALK1 CXCL10 DOLPP1 PTN MORN4 RPS26 CNOT2 TRAPPC6A SLC7A4 NOP2 RIDA HMOX2 ZMYM4 TCF7L2 SHCBP1 PPIA RMDN1 SSTR1 TNKS CDC42EP4 DHX36 CP APOL6 NUCB1 GNPDA1 LHFPL6 VDR UQCRB HTRA2 RHPN1 TMEM37 VASH2 CLOCK SELENOO TM4SF20 SEMA3A ARHGAP45 COL18A1 CISD3 ASAP2 CRLS1 SLX9 ANXA8L1 VPS35L UBR5 ILRUN DERA DAB1 TRIM29 GSTO1 SLC37A2 EIF3K SYNGR2 AGMAT CDKN1C SETDB1 ABCB1 AURKA ATP5F1C SEC61B NUDT12 ACAP2 ERICH2 SLC1A2 MIPOL1 MICAL1 ZMIZ1 HSDL1 PSMG1 PPP1R26 RASGEF1B HSPA12A CTDSP2 HILPDA OGDHL SULT1A2 SPINK1 WDR11 FOXA3 BNIP5 MRPS22 MCRIP2 BORCS5 LRFN4 RETSAT NDUFA9 ACTN4 TMEM171 TMEM218 B4GALT6 PA2G4 ARHGAP21 LGALS8 R3HCC1L ROR1 H2AC21 GAPDH GPRC5B STON2 GATAD2B MIMS1 ZNF77 MAN1A1 TNS2 RLIG1 KMT2A PEA15 ATG4A TUBB6 THAP7 S100A4 GABRA4 SIPA1L2 SYDE2 GRK3 IFT140 DPEP1 AXL CPEB1 COL5A1 CHST3 ASNS LIX1L UBE2S DPP3 SLBP PIH1D2 ZBTB22 SPHK2 FTSJ3 GULP1 TSC2 PSMD9 APOL1 ATAD3A PROSER2 COPS7A SDHB PPFIA4 MBD5 GRHPR PCGF2 SH2D4A GPHA2 LRP6 BRD3 BMP2K PPCS MAP3K7 DUSP14 ASB14 ADGRG7 ADPRHL1 KAT2A H2AJ FBLN2 H1-2 ZNF675 PROX1 UNC13B CYB561 IRF3 MB21D2 SV2C CA11 ARHGAP32 N4BP2L1 SEC11C CDH1 MRPL35 CBX2 IFNGR1 MRPL18 FZD7 PPP2R5B KBTBD8 DCUN1D4 ABCA7 QDPR DUS4L PLCH1 PEX3 POLDIP2 UQCR10 TEX30 IZUMO1 GCNT3 STC1 MORN2 GPR19 ITGAM YARS2 GPR157 SAMD3 DESI1 ARL6IP1 CBX1 EEPD1 KCND3 YIPF2 PSMD5 EPC2 B4GALNT3 TBCEL ARPIN IFFO2 ISG20L2 MAB21L3 GGT1 SCUBE2 MSTO1 HS3ST1 TMEM131L CORO1C POLD1 PLIN3 COL4A4 MYO15B KCNE1 CDC7 GAD1 CXCL11 U2AF2 MAPK8IP1 SLC15A2 ZFAT SLC25A4 GSG1 IFT80 EHMT1 SLC16A3 PRKCH WASHC2A NAT2 NUDT16 FBXO30 SESN3 WDFY2 C6orf132 CISD1 UNC13D GPANK1 ZMYND15 LRRN4 C6orf120 KLHL35 CUEDC1 SLC35E2B SF3B4 PAMR1 TRIM2 PPP2R5C SP5 AHCYL2 PEPD USP40 ANKZF1 VAMP5 LIMA1 LRIG2 PCMTD1 BIRC7 RALB GRIP2 ACO2 ESYT1 RIMBP3 SFN APOA2 PLK1 CCNJL WFS1 TRAPPC2L CBX4 SPSB1 FAM117B ATG13 BHLHA15 HDHD3 CXCL9 UBXN1 SLC2A5 F2RL1 CCND3 PWP1 SGK1 LNX1 FAM174B MMP17 NCLN KLRG2 ZFP64 ABHD14B SORL1 CASP8 HCFC2 DLX3 SULT2A1 SPATS2 CPT2 QRICH2 P2RY2 EEF1AKMT3 SEMA4C EIF4G3 SLC11A2 ADCY7 KATNAL1 HERC1 PLCD3 ANKRD29 MYH7B NCOA3 RBIS S100A16 FAM151A MIDN KITLG NF2 CYP27B1 NADK2 H1-4 ARHGAP22 WDR62 ACBD7 ZDHHC14 INO80E RACGAP1 TRIM37 PLEKHB2 KRT18 ERI3 LRRC15 KANSL1 NID2 DSEL CTNNB1 B3GLCT LMX1B TLE3 TRIM35 HMBOX1 FUT1 PTPRH ATF6 CS GPD1 COL2A1 ORM1 FOXN3 PPM1H RAB5IF TMEM14A ST6GALNAC3 CCDC186 SLC66A1 MAML2 SCMH1 PHB2 SCP2 VPS37C ANO8 PPP1R9B RNF213 SCO1 PHOSPHO1 HSH2D KIF2C CCDC66 PROM1 LIPE SNRPD1 ULK1 ZER1 TAP1 BCL2L11 LFNG TMEM208 BAK1 ESRP1 ATP5ME RGS14 CALU PGCKA1 MACROH2A2 CTNNAL1 SEMA4D RPAIN MPRIP GPAT4 VEGFA CA8 CPSF7 P3H2 GALNT1 FREM2 EPB41L5 GEM UCHL1 CCT8 SLC46A1 DRC1 ZNF445 MOCS2 ANGPTL3 SETBP1 C1QTNF6 AKAP12 EPHB2 FASTKD4 EFCAB14 H1-5 SMG6 PNISR ADM SRCIN1 RELB BTRC PRDM7 DUSP5 ZBTB12 PYGB CKB OTUD1 AURKAIP1 MRPS18C MED16 S100A6 RGS12 TXNDC15 PADI1 NUP133 GPRC5C TNK1 SNRPF AP2S1 DDX56 TRIM31 RECQL XPR1 MOSMO PPHLN1 CMTM4 SUSD4 NANS RBMXL1 DPYSL2 PYROXD2 SH2D2A CDCA2 SLC7A11 MIF4GD TPRG1 TM4SF1 PUSL1 RBM48 CBR1 DIO1 PHKB NCAPG GLRX3 SH3GLB2 CCT2 NDUFS2 PLLP TMEM9 SH3RF2 MRAS CCDC33 B4GALNT2 NRCAM LIF FOXRED2 FN1 DMAP1 NACA GSTM3 SLC25A21 ARHGAP39 TFAP2C MYL6 PROCR MUC13 ALDOA DNAH14 ANK3 GPN2 CRTC1 CASP1 ELFN2 FLT1 TMEM41B SYNE1 LRRC1 CLCN1 CMTM8 TM4SF5 IMP4 PNPO MPI ASF1A ZNF518A MAN2B2 CPA4 CHMP2B TJAP1 SEMA3C FRMD5 PNPLA6 TEAD4 MBP S100A3 TLE5 H1-10 SRM NUAK2 CBS ECI1 CLCF1 ZFTRAF1 BCL2L15 MSANTD2 PCNX2 RNF114 RDH10 TRABD SP8 RNF38 LARP4 MRPS7 TMPRSS13 ATP2C2 ZNF638 DRAM1 TTC36 KIF20A PABPC4 FURIN VSIR CES1 FGFRL1 MAP2K5 TRIM15 TMED6 UBE2E1 EDEM1 BNIP3L SLC4A8 VPS29 XPNPEP1 TTR CERS6 RBBP8 MRPS2 VXN ERAL1 SLC2A8 SCPEP1 GOLGA7B ZBTB21 TMED2 DCTD ZNF280D SHF NBEAL1 BRAF CLASP2 GPI ARID5B CCNG2 GNG5 ASIC1 HBP1 SERPINE1 SHH UQCRFS1 C1GALT1 ZFP30 APOL2 PTCH1 MAPK14 MPP7 DHPS MYMX FADS3 MIER1 CEBPG PBXIP1 UQCRQ BCL9L PLP2 MARVELD3 ZFC3H1 C11orf68 PIKFYVE STRIP1 MYO1C CSDC2 TLE4 DMTF1 ANKRD35 ANXA8 ANO6 MRPL4 APC2 ABL1 ZNF277 STEAP1 FOXQ1 PI4KB GHITM ASCC3 MRPL27 UQCR11 TGFBR3 SLC12A2 PRDX6 EGLN1 TEAD3 TM4SF4 CDKN1A C1orf116 MAFG NTMT1 KLB LCA5 GRIN2B UBAP2L TOR1AIP1 GIT2 SESN1 ORMDL3 UBE2L6 TARS2 KIF21B PITPNM2 ITPR3 SPECC1 RAB11FIP1 PEX1 LMBR1 SAMD9L ENPP7 GFM1 TAX1BP3 SVEP1 TBC1D19 RNF34 GRB14 FBLIM1 TDRKH ACSS3 ARRDC3 FUCA2 SLC41A1 SART1 FARSA CNPPD1 FAAP20 DENND5B CHST15 DCDC2 OGDH GLCCI1 MAPK12 NCOR1 SH3BGRL3 KRT8 HSPA13 PCOLCE2 SLC43A1 GPC2 C1orf122 SERTAD3 MAPRE1 RXRA DEPP1 BCL9 DYRK3 COX11 FKBP11 FRZB DISP1 FOXRED1 ORMDL2 S100A2 MPZL1 FAM43B FYTTD1 C6orf62 SLC30A10 STARD5 EGFL7 FGD3 SHROOM3 CDC50A AUH FZD3 PLCXD2 TOMM20 CRY2 NMI ACOT12 SERPINB6 SNRNP200 RAB11FIP5 ZNF496 ARL4A ZFP41 MAF1 FOSL1 FMOD PAH BCAT1 NIPSNAP2 CNST SMTN TLX1 DUSP26 THEM4 RER1 DNAJB13 ETS1 MED12L MRI1 WDR77 CTSS CTNNA3 DAB2IP TOMM40L DYNLL2 KIF1A TARBP2 PRKAG2 RWDD2B GTPBP6 EEIG1 CSRP1 PTAFR RCAN1 PRKAG1 PLXNA2 MXI1 DOC2A VWA5A RAB29 CPQ SLC44A2 CABLES1 C2orf69 MRPL20 PHIP RAN MNX1 ATP1B1 P3H3 JRKL PIGK TMEM70 MACROD1 C6orf141 SLC36A1 MYL3 POT1 NFKBIE CPD PIWIL2 ABCA6 TMEM216 MDM4 VPS25 RCN2 REV3L MMP14 SKP2 EI24 ARHGEF19 CAVIN1 USP49 BOLA3 TEFM PGAM1 BPTF NBN RFX3 PNRC1 LYPD6 TMEM81 SLC22A9 C12orf75 NLRC5 MGST1 LRBA MED11 ECEL1 TRRAP CLMN AP4B1 TAL1 CENPF CYB5B EPS15 RASIP1 RAB35 ALDH3A2 HYAL1 GTF3C5 PARD3B SLC30A1 ZWINT NSMCE4A GGT5 PIK3C3 TSPAN2 TFF3 YTHDF3 TSPAN1 CTTNBP2NL CNTN5 CARF RSRP1 TIMM8B EIF3A GPRIN1 AMD1 SCHIP1 JMY BICRAL LRCH1 ERGIC2 TCTN1 PPT2 INPP4A PHGDH RAB21 SEMA3G NAV3 TMEM150A WDR91 GPR107 ACTB JPT1 IGFBP7 LLGL1 FBXO6 B3GALT6 RPS6KA1 S100A10 SH3PXD2A CAPZB TLR2 LACTB SLC25A11 LRP5 CDON PFDN5 PRDM16 HECA SOCS7 ZYX LIPA FZD4 ELF2 PTPN1 AQP1 EPB41L2 PARD6B UBE2F SOSTDC1 IGSF10 NDUFAF8 ASPNAT MEOX1 ALDH1B1 SAFB2 NIBAN2 MSANTD3 TSC1 OSBPL7 MED9 SNX8 SLC27A2 EPN3 TNIP2 ACSS1 SLA2 ANKRD54 NBR1 PDGFC ARHGAP24 DBP NBEAL2 TMOD2 UBE2E3 BBS5 TNS3 APOA4 TUBB1 TMEM67 CHMP1B LSM10 TLDC2 COPS5 AOX1 PSMB4 RILP MRM1 ATP5MC3 LYN SHPRH SLC35F5 CDH3 DOK1 HSD17B7 SLC25A10 RIF1 VPS41 TRADD SPAG7 APOC1 SGTA NR2F6 NEU1 CILK1 OLR1 TAC4 DCLRE1A SUN1 BCAS3 SNX13 EFNA1 MAP3K3 CKS1B PPME1 ATP10B AQP7 CDR2 MRPL44 SLC5A1 TMIGD1 NOP53 GPLD1 KDF1 PAK1 MREG IL4R TMEM144 ZNF189 PKP4 EML3 NAXE CBLL1 H2BC11 SLC29A3 RTN4RL2 PTPN12 BOK PFN1 PTPN11 HDAC5 TRIB3 GCNT2 ATP5MG SORBS2 EXT1 TBC1D30 GSK3B DNAJB14 ZBTB34 MITD1 HIBCH SLC39A14 SDF2L1 ZNF439 AADAC ADIPOR2 IRS2 NCOA2 MYBL1 MTFR2 CENPW TNFRSF9 ITGAV RASSF3 NUP35 SIRT7 NCOA4 PODXL2 KRT20 BICDL1 MAP2K3 ZC3H12D LAMA1 AKAP5 CCDC92 ADISSP CREB3L1 SACK1G SHANK2 GTF2H5 NIT2 IQANK1 CGGBP1 METTL1 ATP5F1D KRT34 GCC1 GADD45A MRPL54 YAF2 LAP3 PTPN4 PICALM STARD4 SARM1 COX6B1 FASTKD5 CYTH2 PWWP2B TNFRSF1B ZNF891 PHF21A SLC44A5 FAM13A PKD1L2 LRATD2 ADAM15 VAMP8 PLXNC1 ALKBH5 CD55 ODR4 SPICE1 PYCR3 TOB1 FGF18 CFAP69 NDRG4 TNNT1 HBEGF MGAT4A GTF3C3 MFSD8 NMB C14orf93 MRPL21 PUS7L GRK4 NDUFAF6 RBM20 DNAJC27 ALDH1L2 STAP2 CNN2 CACNA1H ADRA2C SNU13 MPP3 ATP1B3 HKDC1 PARK7 MINDY2 TIPRL SLC25A38 DNAJB2 UPF1 LIFR PSMB10 SENP7 ING4 AK4 WIPF2 ATP5F1B DHFR2 MCUR1 PAQR8 C19orf33 ADAMTS9 CYP4X1 GPS1 SLC23A3 HINT2 JUP TXNDC17 IYD LGALS3BP CLUH FBXL20 MED30 DENR NECTIN3 CYP27A1 GSTM4 IKBIP TRIM71 PGRMC2 MRPL51 LCT PGAM5 SYT7 RBM19 RPS19 MYO10 DUSP16 RGL2 LPCAT3 WWTR1 CILP2 IRX3 ERMN

Column: 41467_2022_33844_MOESM4_ESM.xlsx-CD-Unnamed_1; 41467_2022_33844_MOESM4_ESM.xlsx-UC-Unnamed_1
Caption: tested for which genes genetic risk at the known CD risk locus 2p23.3 (including DNMT3A)**1**  Supplementary Data 1
Genes (44): FKBP1B UCN SLC4A1AP ABHD1 MFSD2B EIF2B4 OTOF DNAJC27 ADCY3 DTNB ZNF512 PPM1G TP53I3 NRBP1 KRTCAP3 MPV17 HADHB UBXN2A HADHA CENPA CENPO NCOA1 RAB10 PREB GPN1 IFT172 ITSN2 KHK NACAD PFN4 GATAD2B DNMT3A EMILIN1 EFR3B POMC MAPRE3 KIF3C SUPT7L CAD SNX17 SLC5A6 ZNF513 OST4 CGREF1
